Paper: PMC4764582
Gene lists read by software from the paper's tables and supplementary files (Rummagene). Names were converted to human gene symbols, whatever the organism studied; row order is not kept.

Column: elife-09419-fig6-data1.docx-0-Gene_Symbol
Caption: 436 genes were found to be associated with CXCL13 (a coefficient >0.5 or <−0.5; **Figure 6—source data 1**)  CXCL13-associated genes in lung cancer.DOI: http://dx.doi.org/10.7554/eLife.09419.017
Genes (421): RAB42 SAMD4B P2RX5 NTAQ1 CFHR3 HYPK SSR3 PTP4A2 SLAMF1 SPDL1 IGFALS CALML5 HCFC1R1 PODXL P2RY8 IGFBP6 HIVEP1 SAA1 CABP1 DFFA TRIM35 JADE1 TPPP STAT5B CCR7 ITPKB CYP7B1 KIF26A CD8B MYOC RGS9 CD27 BRAF VPS53 CD2 F2RL3 HP IGFLR1 MAD2L1 NUSAP1 S100A13 KATNIP DNAAF9 TTI1 ZBTB39 KIF11 MEF2D NOM1 OLFM1 HNRNPAB ARHGAP5 UTP14C FLYWCH1 PCDHB16 LCMT2 MMP12 HLA-DOB TTLL8 CYS1 MOB2 SPIB FIBIN TEAD4 CIART C3orf62 OR51T1 PCGF2 IL5RA LRRC8B ZCCHC7 KRTAP10-2 DOK7 CD38 IL17RC CD7 ZNF250 GRM1 ALKBH5 RFXANK ZNF358 PCDHA11 CFB EFNB1 IGF1 ITPRIPL2 GATA2 RUNX3 MASP1 CALCR SLC48A1 YBX2 AS3MT CDK1 ARC CCAR1 STEAP1 TMIE CHEK2 RASSF2 SH3KBP1 WFDC1 ZDHHC3 PPP2R2B DDX46 AGO3 CXCL13 PLGRKT LMX1B SOSTDC1 TIMM10B RALGPS2 CENPH BTN3A2 CTHRC1 IRF7 LINGO4 DNAJC17 NPDC1 TOLLIP RASSF1 MBTD1 CPT1A LTB PYM1 AP1G1 PAX6 NPFF RPL39L PAK1IP1 PLPPR1 ZNF365 BEND7 TP53AIP1 CEBPG ZBTB7C SUGP2 GTF2H2C_2 VRK1 LRP10 C4B PNOC GMPPB UBE2C HEATR3 PCDHGB7 DTNA CUEDC1 CPSF6 COG5 CIMAP1A PCDHGA8 SIPA1 DDX55 AMER1 SHROOM2 MRPL41 PIP4K2A GDNF FDCSP KBTBD7 CXCL9 TYSND1 MAL2 ENTR1 VCF1 ADAM33 NDUFC1 GPC2 FZD1 ADGRG6 ENDOU IRS2 CLSTN3 NAV1 TAB1 CST4 PHLDB2 MGST3 DDX52 NRCAM GAPDH CIMIP2B GGA3 FRAT1 CHMP4B HAVCR1 GNAZ C6orf136 RPL39 DEFA4 SMN1 CAMK2B PUS1 CCDC9B THSD7B TTYH3 MTURN ZFPM1 PPP1R11 PLLP BTN3A1 SCTR SLC51A CHD8 FUT1 SRRT CHD6 RAB34 HNRNPUL1 HSH2D GRB2 SART3 MMP7 USP45 ARID5B TANGO2 IDH2 ATF5 CALU IGLL1 WNT11 GGCT RIPK2 C2CD4A BSDC1 LILRA3 ITPK1 METTL4 CP MYB POU4F2 SPC25 RPL26L1 FBRSL1 NDUFA3 DKK3 POC1A FRAT2 PLCD3 MINK1 PI16 MECP2 ATN1 PHKG2 SPP1 DAZAP1 LETMD1 LURAP1 TFCP2L1 CTDSP1 PCLAF RSRP1 NEDD4L CNOT1 ERO1A ZNF451 MVB12B MTRR MSX1 BHLHE22 ARHGAP15 EPHA4 DAZL TNFRSF18 BARD1 SOWAHC CENPA ETFBKMT OMD EDA2R PCDHA3 RFT1 PDK1 RHOU LSG1 TTC9C SCARA3 GPX7 EIF2B2 FNBP1 CHAC1 IFT88 KHNYN PACS2 COX20 MORN4 PLA2G1B CCDC85C SGCD CXCL10 HYKK CYP4F22 NAPG RPL7L1 TMEM203 ZBTB45 PSME3 FOXL1 SPEN FAM156B EIF1AY SP9 ABI2 KEAP1 POSTN MRPS25 AFDN SPDYA RUNX1 TEX11 ITCH CCDC93 SPAG4 EDA ADCK2 DSEL CYP1B1 ICAM3 ACCSL AASS ZBTB16 CCDC120 STAP1 ADAP2 FAM174B EMP2 BAHD1 HRC LENG9 TTLL7 TBX5 GLP1R BMP6 CCN5 TESMIN DSN1 PRKCSH NMRK2 MMP9 DGAT1 CD72 ZNF436 SOCS5 PTTG2 HSD17B12 KRABD5 GPM6A NCAPD2 C10orf71 ZDHHC21 DCBLD2 HOXA2 COA1 CHRM1 SUV39H2 PSMD1 CKM WDR86 PGRMC2 EDARADD MS4A1 ANO6 NCOA7 SNF8 CYSLTR1 CACNG4 HBZ DMTF1 UGT1A1 FIZ1 TMEM106A KCTD9 HNF4A CCL19 MAPK13 MFSD8 IMP3 MRM3 WNT7A HJURP FXYD3 CLRN3 PAX9 CDH24 OIP5 DIPK1B ZCCHC17 CEP15 PRKCD RNASEH2A PICK1 CHRDL2 HPD RAD1 MX1 MAP7 HILPDA TGIF2 HM13 HINFP CCNA2 AGPAT1 CORO1A PTPRCAP DGKA PGLYRP1 UTP6 C2 RLIM APOE QRSL1 PTTG1 OR1N1 ATIC CARD10 MAN2B1 PPP1R14B SEC61G MARF1 TYMS IGLL5
